Paper: PMC4180276 (part 1 of 3)
Source: Rummagene, which extracts columns of genes from supplementary tables. Genes are given as human symbols even where the study used another organism, and not in the table's order.

Column: pone.0107574.s005.xlsx-Sheet1-Unnamed_1
Caption: M4-VS-F4 and M6-VS-F6; Table S4. We therefore summarized the DEGs in the pathway in **Table S5**  Differentially expressed genes in MAPK pathway and their RPKM values in various tissues and time points. (XLSX)  Click here for additional data file
Genes (176): FGF16, ETS2, TGFB2, RPS6KA2, RAC3, UNC45B, MAP2K3, MAPK8IP3, MAP3K3, ARHGAP12, SHF, WHRN, CACNA2D1, ARHGAP32, NFATC1, FGF6, NRAS, STYX, MKNK2, FOS, FGF2, ELK4, PRKCA, BDNF, CHN1, ARHGEF10, ILKAP, CACNA1E, FGF18, ETV7, PPP3CC, TRAF6, PDGFA, MAPKAPK3, ISOC1, FGFR1, CPNE8, PPM1B, RPS6KA3, CDC42, DUSP22, ETS1, RASA2, STK4, ARHGAP31, NFKB1, MOS, FGF7, PLA2G4F, NTRK2, TOMM34, TAOK3, SNX7, RASAL3, CIB2, MEF2C, DYSF, MAP2K6, CPNE4, CACNA1B, TGFB3, RACGAP1, CACNG4, CHLSN, RPS6KA1, NR4A1, CHN2, TGFBR2, PLA2G6, AKT3, PTPN5, PRKCB, FGF4, ESYT3, CIB1, CACNG1, HSPA8, DUSP6, TNIP3, SOS1, PAK1, PDGFRA, SRF, MOB3C, SKAP1, ARHGAP29, SNX30, OSTF1, CEP55, SKAP2, PDGFRB, FGF13, CACNA1S, OTOF, NTF3, CPNE3, MAPK1, RASGEF1A, OIT3, FGF10, MAP3K7CL, NKIRAS1, RASGRP1, MAP3K8, ARHGAP45, MAP2K7, GMIP, ETV6, MECOM, YLPM1, RPS6KA6, MAPK13, RASGEF1C, RASGRF2, RALGPS2, STMN1, MKNK1, CACNA1H, DUSP8, SNX1, MRAS, MAP2K2, SH3BGRL3, EGF, MYOF, MAPK14, ARHGAP21, DUSP14, TGFBR1, KRAS, GADD45B, PLA2G4A, PDGFB, TNFRSF1A, NFATC2, MAP2K5, NALCN, FAS, FGFR2, PRDM16, PRKX, CACNA1I, DUSP5, CACNB4, TNIP2, HSPA1A, FGFRL1, MCTP2, CACNB2, RALGPS1, MAX, FGFR3, SYNGR3, DUSP3, DUSP1, GNG12, BRAF, HRAS, CHP1, FGF1, EGFR, CRK, PTPRR, JUN, NPHP1, SH3YL1, FGF12, MAPT, RASGRF1, MAPK12, RASGRP3, HSPA12A, DUSP7, DUSP10, MAP3K13, TAOK1

Column: pone.0107574.pdf-1-enesymbol
Genes (8): EEF1A1, MSTN, FOXO3, RPSA, EEF1B2, PSEN2, FOXO6, RPS24

Column: pone.0107574.pdf-2-Gene_symbol
Genes (16): EEF1B2, SCD, EEF1A1, RPSA, TGIF1, FOXO3, COL1A2, FOXO6, RPS24, RPL5, RPS8, RPS2, RPL4, IGF1R, IGF1, MSTN

Column: pone.0107574.s002.xlsx-Sheet1-Unnamed_1
Caption: and skin fat were much larger than between time points within tissues (Fig. 5, **Table S2**)  Differentially expressed genes between sample pairs. (XLSX)  Click here for additional data file
Genes (529): RHOBTB1, STEAP3, UNC45B, SYNPO2, SERPINB10, SYTL3, GDAP1L1, PROCR, NOX1, TBX1, MSX1, CISH, TNNC1, PMEPA1, KREMEN1, NWD2, SYT9, ANLN, PTN, CORO1A, PGM5, DUSP29, CRYGS, SIM1, RIMBP2, DBX1, CHRNA1, PRKCQ, APOBEC2, CENPP, SALL1, NRXN1, FREM2, NEK10, HAPLN1, TNIP2, STAC3, KCNIP1, KIFC3, POPDC2, MYOZ2, HJV, DNASE1L2, FLT3, GCH1, CRB1, STRIP2, FABP5, MYOG, DLEC1, SLITRK3, UCHL1, ADPRHL1, IL17REL, CAV3, GLA, JDP2, EYA1, PCP4, GDPD2, TSPO2, PAG1, HACL2, CDK5R1, PRKG1, DEGS2, ASB2, SOX8, TUBB1, ALDOB, EEF1A2, KERA, WDR62, ADAM8, NPTX2, IGF2BP1, LHFPL3, RNF223, TNFRSF6B, HMMR, MEST, DIAPH3, SLC36A4, PPP1R3A, SMC2, DHRS7C, DUSP5, KCNT2, P2RX1, SLC50A1, BCDIN3D, TBX5, MYOZ1, TMEM170B, ANKRD29, PIDD1, SMAD9, SLC6A1, ADGRD2, NOL10, CFAP45, CEP135, TRIM63, NCAPG2, CAVIN4, WNT7B, EPB42, KCNH7, MYOM1, PAPPA2, CIB2, CCDC77, DUSP14, LAYN, DGKQ, BCAS1, KEL, SCNN1A, IYD, ASB5, GJB5, PLEKHA6, HSPB3, SLC12A5, MUSK, S100A6, GSN, HSPA1A, FREM1, IGSF10, SBK2, NDUFB6, TMEM125, CHRNG, TEX9, DES, MGAT5B, PRELID3A, CBFA2T3, FBXL2, CIT, SLC25A38, COL1A2, ALDH1A1, CPLX1, LMOD1, CACNA1S, CDCA7, CABP1, BDKRB2, HAO2, JCHAIN, FBP1, PAH, HBM, SLC4A3, JAGN1, CXCL14, BCL6, SPINK6, CRYBG2, CORIN, RAB25, EPHA3, PCBD1, RHAG, DHX32, TECTA, MYH7B, CASQ2, MB, KLHL30, ALK, SLC22A23, SLC6A17, NECAB1, SHROOM3, HOXD9, COL4A4, KLHDC7A, SSTR1, RASL12, GDF2, C7, SPP1, GAL3ST1, LMOD2, SOX14, TMPRSS13, MYBPC1, CACNA1I, ELOVL4, KPNA7, TRDN, EPHX2, CYSTM1, TMOD1, MAP1LC3C, PARP8, CKAP2, DLX3, MYOM2, GINS1, GRIA3, MYL1, ENO2, MSANTD1, DNAJC12, PYGB, ARPP21, PDIA2, KLHL41, GAL, SHCBP1, SALL4, ZBTB16, SMTNL2, MCF2L2, FBN2, TPM3, CREB5, TSPAN1, SCG3, MYH11, SH3BGR, PPP2R3B, ADRB3, S100A4, LCAT, FRMD3, KLHL40, CHRM4, MYOCD, ALDH1A2, PLK3, BNC1, C9, LDB3, SPTB, MYLK4, ADCY8, COL7A1, HSD17B7, KCNV1, OTOP2, H1-0, CEP126, WNT10A, BEST3, UCP3, MOGAT1, ACTN2, CD48, SELE, CSTA, BAG2, COL28A1, MDK, FIBIN, HAP1, PAPPA, CRYAB, EDARADD, PCSK1, LNX1, HPGD, CNKSR2, ETFBKMT, CYP24A1, GPC3, C1QTNF3, TGM6, ARHGEF37, PHYHD1, PLP1, RASAL3, H2AJ, IRF4, KCNMA1, NDC80, TMEM182, IGFBP3, SPON2, TECRL, TNFRSF4, DNAI1, PARM1, NR5A2, UGT8, MYOT, SRPK3, CFAP251, HOXC4, FGFBP1, MYOM3, CCDC42, PPP1R1C, OBSCN, MDFI, FA2H, AQP5, DIPK1C, KLHL31, VSIG8, ECT2, DRAXIN, SCN2A, PCGF3, CMTM3, CAPN3, ADAMTS18, AKAP6, WFIKKN2, ASIP, PPEF1, TMEM171, PIF1, TRIM2, CKMT2, SACK1G, CACNG1, OTOGL, SLC4A8, SLC6A14, APOD, PLN, TNN, ENTPD5, NKPD1, WNK2, GALNT14, IL15, CACNA1B, GAS2, CACNA1E, SCGN, PIM1, FBN3, TRIM55, CDC45, S100A14, AGBL1, PRUNE2, KIF20A, ATP13A5, DNAJB5, DBNDD2, ABRA, MYLK3, TMEM54, KITLG, TMOD4, TENM1, CFAP210, KCNC4, B3GALT2, ISL1, LRRC31, EMILIN2, CSRP3, MYL12B, ENDOU, MYLK, MCTP1, BCHE, FN3K, SPIRE2, FADS6, SMPX, HELB, TM4SF1, ITGBL1, VWA3A, SLC5A10, MAB21L1, TRHDE, GNG4, LAMA1, RSPO1, KLHL34, SPHK1, MLIP, STXBP5L, TRIM54, SMYD1, HOXD4, CACNB2, RAPSN, PAPSS2, ZDHHC22, FKBP5, FMN2, RASL11A, CCDC170, CAMK1G, ITGA4, EVC2, GATM, EGF, FMNL1, ANGPTL4, TJP3, OTOF, SH3RF3, EPYC, LGR6, GALM, GLDN, ITGB1BP2, LHX9, FMOD, COL20A1, ABHD3, PENK, LMOD3, KCNJ10, C15orf62, SLC18A2, PIWIL2, MYL10, ACER1, HSPA12A, MAP6, GEN1, CENPF, SACK1A, SRMS, MATN4, TOGARAM2, YIF1B, EFHC2, NAPB, HPCA, SOD3, TNNI1, STC2, MOGAT2, CALHM2, SLC35F2, ERCC6L, COL4A3, PDK4, CLMN, TMEFF2, CLSTN2, TSPAN8, TOP2A, USP13, JAML, ELN, PHF19, ATXN1, TNNT3, TSHR, DLGAP5, CIP2A, GJA9, CPZ, BAHD1, ITGB6, ZNF106, DBI, APOLD1, PTCH1, SLC38A4, SLC6A11, AP3B2, CENPE, MYOD1, PPP1R3B, DOCK4, PHEX, GDF5, PALB2, YIPF7, SCUBE3, MBOAT2, TMEM268, MCF2, MIS18BP1, CYP27C1, PLAG1, HSPB8, FSD2, UTS2R, RASGEF1C, KIF11, MMD2, SGPP2, FAM184A, KRT84, RCN1, SRL, NRAP, MYL3, SDCBP2, XIRP2, EXOC3L4, COL23A1, GSC, JPH1, TMEM150A, SOSTDC1, MYPN, PNLIPRP3, GNMT, ATP2A2, PITX3, TNNT2, CCDC69, PTGDS, C10orf71, PDE4DIP, ATG9B, FHL2, CSTPP1, KIF26B, RNASEL, IL4I1, SDR42E2, ADRA1A, NEU2, HHATL, SYNPO2L, SMAD6, GPR75, TXLNB, TMEM45A, TTN

Column: pone.0107574.s002.xlsx-Sheet1-Unnamed_14
Caption: and skin fat were much larger than between time points within tissues (Fig. 5, **Table S2**)  Differentially expressed genes between sample pairs. (XLSX)  Click here for additional data file
Genes (2156): BARX2, RNF223, TUB, FN3KRP, TIMCC, CRTAC1, PENK, CCDC3, TMEM52, RAVER2, HSBP1L1, SLC7A11, GJB3, MPND, MYOD1, ADARB2, ASAP2, TNNC1, KLHL30, CACNG1, SPAST, PPFIBP2, AKAP5, ANKEF1, CALHM5, FHL2, ARHGAP10, INHBB, TTN, ADAMTS12, LRRC1, PDZRN4, JADE2, PARD6G, CHRDL2, SRD5A1, TPD52, ARHGAP42, WNT10A, SERPINB2, WDR93, MASTL, KLHL27, ADGRF5, OBSL1, COL15A1, SLC2A1, S100A14, TRPA1, NT5DC4, SLC29A4, GALNT9, FOXM1, LGALS2, FANCB, KCNJ3, CA4, MYF6, ARHGAP12, NMRK2, ICOSLG, ACER2, MORN3, CIB2, FGFR2, TMEM54, RNLS, HOMER2, CLIP4, MAPK13, TNMD, LGALSL, CDH19, SSBP3, ABTB2, PLAU, MOSPD2, DNA2, KCNK3, ABCA12, ACTC1, SAP30, KLHL34, NSMF, GTSF1, SPINK6, USH1C, EPB41, SASS6, PDGFA, SLC14A2, NEO1, CDC7, BSPRY, TRIM13, CAVIN1, SRPX, KCNG3, OTUD1, LRRC31, IGSF9B, HOXB4, GPR68, PRKX, GDPD2, CASQ2, USP46, PPP1R10, THRSP, KCNH5, ACSS2, COMP, ACACB, MCF2, COL25A1, FOXP4, EPCAM, ENPP1, CFAP46, SLC47A2, BACE2, DMGDH, CERS4, ANO3, EVL, MTBP, IRF6, DDX39A, CENPP, PIK3CA, DMD, RAB40C, STMN1, ZNF366, SLC36A4, SENP8, SLCO5A1, EPHA1, MCM8, P4HTM, ATP10B, NFKBIZ, MYBPC1, PIEZO1, KIF26A, CENPW, UPP1, RADIL, FAM124B, LDHB, ANKRD22, LYPD6B, TACC2, FAM219B, HHIP, DGKQ, CLIC3, AKR1D1, CAPSL, CRMP1, CEMIP, BDNF, CDK1, RALY, CPM, NDC1, SH3BGR, HABP2, MTMR7, HASPIN, CKAP2, DHRS11, SEMA5A, KPNA7, MAP6, SACK1F, IQUB, ASB5, ZBTB46, TBC1D9, MGAT3, TNFRSF6B, CENPO, VSTM4, BNC1, TLE1, SYTL4, EREG, GFRA1, SYT2, GAREM1, CHST9, CYP39A1, AK5, TSPO2, DNAAF9, APMAP, PNPLA4, DLGAP3, ZNF750, MARCO, PCP4, SCNN1D, CYP2R1, NT5E, WFS1, PLCL2, HRH2, ABRA, CNNM1, ITGB4, KIAA0319, GIPC2, GPR20, IL22RA1, CDH11, EDARADD, TRHDE, MATN3, ADIPOR2, TEKT1, TMPO, CDK18, NCMAP, MRPL14, SPDL1, SHROOM1, PLSCR5, RPL22L1, CFAP96, POU2F3, ACSL5, G2E3, C9orf85, LIPG, GCNT1, YOD1, ABHD8, DTNA, RGS1, PKP3, ABLIM2, MUSTN1, SEMA4A, PCDHAC2, NTS, PPP1R3A, ASS1, SATB1, KIF18A, CENPI, TP73, CDH3, TFRC, RNF222, MAP9, TNNT2, KPNA2, CLGN, PRC1, CASP6, ITGA9, ANKRD42, HOXA11, ST6GAL1, FRMD3, TTPA, RASGEF1C, ITPKB, OLFM1, B4GALT4, PLCB2, PPEF1, EVA1A, LCAT, CYP27C1, TM2D1, DKK3, NT5M, NPAS2, SACK1G, TICRR, TMEM140, KRT4, RHOV, TLCD2, AGR2, DTL, CEBPD, MAP7D2, OTOF, ERMP1, SYT8, SGPP2, UCHL1, TCF7, EPB41L5, SLC5A10, FERMT2, RFTN1, LRRC3B, MICU3, DUSP26, PLN, PGAP4, SRL, CBS, ARG2, C1orf116, APOA1, SYNPO2L, ACOT11, MYOT, C22orf23, DERL3, SHMT2, GRID1, NFATC1, TIMP4, DGKI, LMCD1, NIPAL4, ITGB6, RASL11A, ST14, KLHL35, SLC12A9, UGT8, CIP2A, FOXO3, PCSK1, RBM24, TUSC3, CRYM, RORA, FAM107A, PM20D1, ASB12, OGN, PTPRD, KCNAB1, ZHX1, TRIM63, SEMA3E, POGLUT1, GRAMD1B, JAKMIP2, FYB2, ARAP2, SH2D4A, ARMC2, SINHCAF, NUSAP1, DCX, B3GALT2, CLDN1, SERPINC1, FANCE, CBFA2T3, RUBCN, SOX11, C2orf76, ALX4, ELMOD1, ESM1, GJB6, VIPR2, GDF5, S1PR3, KNL1, PCGF3, APOD, NPM3, AMMECR1, PGF, DYNLL1, DOCK5, MOB3C, DES, DOK7, CXCL14, FLVCR2, ITPKA, DPYD, SLC6A17, CSTA, ASAP3, TXLNG, PHAF1, DRD3, ACSL3, MDGA2, PLCD3, MOS, RACGAP1, CERS3, GPR156, TMEM132B, CYP24A1, MUSK, TPM2, IGSF21, CLBA1, MANEA, RFFL, GPR153, COL13A1, ISM2, HAUS6, MYOM2, MRPL23, STRBP, PDCD2, SLC39A10, CSF3R, MTHFD2L, NCAPH, CCNB2, EHHADH, CTHRC1, FGF12, SLC39A8, FAT1, CDC42EP4, RHBDF2, IRX2, HK1, SH3TC2, TMPRSS4, STARD8, SLC2A13, MDK, HOXC4, HEYL, PIP5K1B, SNCA, CPLANE1, ADA, RCAN1, COL4A5, SNRPF, PRLR, QSOX1, PDE2A, HOXC10, GMDS, IL22RA2, APBB2, FANCC, MEGF6, RUNX2, JAM3, FBLIM1, A4GALT, RBFOX1, IGF2BP3, CRB1, STAC, WDFY2, CHLSN, DLGAP5, FOXQ1, SVEP1, KLHL41, STAC3, ULK2, SLC6A1, ADAM22, JCHAIN, MPZL2, N4BP2, HPCA, CRYGS, ZNF608, CASP2, SBDS, GATA2, TNNI2, EGR3, ZFYVE28, POF1B, TJP3, NKD1, PIP4K2B, AHRR, TPH2, RGS12, TPPP, AK3, CDK6, TMEM9, RFC3, BMPR1B, SGSM3, CDCA8, TCF21, GPSM2, LRP11, SSPN, SLC27A4, RSL1D1, CBX8, DRAXIN, ATP2C2, STAB2, CUTA, CECR2, TANGO2, KCNJ16, TMEM59L, CDC20, ANKRD34B, HSPB8, ZHX3, PRXL2A, SCARB1, SLC1A4, HDC, CYP26B1, SDCBP2, SLC5A9, TFAP2A, COL11A1, ORC5, CHAF1B, CREG1, TP63, MYH11, PITX3, KIF2C, TDRD12, SP1, GNAT2, OSBPL10, KBTBD11, FAXDC2, PCYT1B, BRIP1, PMP2, FSCN1, CHKA, COMTD1, CPXM2, ENDOU, MYBL1, TRIM54, PAMR1, CORO1A, CRACD, CPZ, GAP43, OIT3, PHLDA2, JADE1, NPNT, CUX1, HRH3, ODF2L, SEC14L5, PRELP, RETREG1, VGLL1, SAXO1, CBX2, TSPAN15, TGM3, ACKR5, ZDHHC22, RIC3, FAM180A, SHTN1, ARRDC2, RAD54B, CD82, GRHL3, SMC2, NEK2, LRRD1, CLEC19A, CXXC5, SCTR, CCDC92, LGR6, HAPLN1, TERT, PLK2, MYO1D, ENDOD1, GMIP, SPTSSB, ABCD2, FGF16, MMS22L, SYBU, LMOD1, DLX3, ZNF598, TRPM8, HEY2, PLP1, MRNIP, EPHB6, ATP2B4, FARP2, DNASE1L2, FOLH1, PLEKHA7, MYEF2, HOXB6, SCUBE2, ACVR2B, PARD6B, GPR85, TRPV3, SDR16C5, DEPDC1, KCNJ10, CTSH, MRPS24, SYTL5, CYTL1, TNNI1, CLDN17, AHCY, POLE, FILIP1, SERINC2, PLAG1, KIAA0753, IGF2BP1, MAOB, OIP5, TAPBPL, ZGRF1, SKAP1, ARVCF, GJB5, DRC7, MB21D2, ZNF503, FAM171B, FRMD7, SGTB, MIGA2, ADCY8, ITM2C, SLAIN1, AHNAK, VSIG10, MAD2L1, DRC3, TTC39B, IL13RA2, TMEM268, SLC1A2, TTC27, COL7A1, RNF213, ANKK1, HAS3, TXNIP, DNAH7, GRIP1, MEX3A, GGCT, ADPRHL1, TRIP13, ESRP2, GRM7, GABRA4, MME, EPB41L3, SMYD1, TOGARAM2, SULF1, DNAJC12, KIFC1, NDP, CLIC6, PAPLN, MATN4, SKP2, ADCY5, GTF2IRD1, MFGE8, ASB9, LUM, GRIK3, HMGB2, ASIP, IL17C, MACIR, ASNS, FZD3, COL26A1, FLT3, REEP1, MATK, SPR, MPZL3, EGLN3, NHP2, ATAD5, GABBR1, UTS2R, ARSI, ANK2, ANXA5, MYADML2, MUC16, SLC6A14, LSM3, FGF18, MTR, PSPH, GALNT3, GM2A, EPN3, CREB3L2, PLIN4, HBM, DEPDC1B, CRLF1, JMY, GNE, SLC7A2, LDLRAD4, MAPKAPK3, PPP1R1C, SARM1, SETD9, THY1, PCDH1, FAM161B, JPH2, PCOLCE2, CIDEC, LRRN3, TYMS, KLF5, DACT2, VCAN, ROBO2, LRP8, PKD2, LIMD1, PALLD, KCNT2, CISH, SAMHD1, ANAPC10, TMEM182, FBN3, STOX2, RAPH1, GRK7, NEFM, E2F8, CCDC83, VAT1L, SLC24A3, SOX3, EPHX2, ANKRD6, SLC4A8, DDX1, PTN, RBBP4, PLCH1, NPR3, ARHGAP22, ALDH8A1, BARD1, TOMM34, DCC, SGCD, MYH7B, COL21A1, CENPM, NMNAT3, RHOBTB1, TFPI, KIF14, GGPS1, CDS1, BLVRA, MCTP1, CD44, COL10A1, TTC39A, ALKBH2, TBC1D19, HGFAC, CRABP1, HLX, DCAF7, F10, SOSTDC1, PGP, DRC1, EZR, SLC22A23, HIP1R, RELN, CCDC186, GPR160, PLK3, EDA, ITGA2B, COL20A1, POC5, TMEM132E, MYO10, DNAAF19, ARHGEF5, CERS6, PKD1, CAPN2, CBL, KIF11, HSPB7, KRT80, MYOM3, ASPSCR1, SLIT1, RTKN2, PRELID1, LAMC2, ERN2, GGT7, RNF135, KIF20A, SIGIRR, GPR162, TM7SF3, WHRN, FAXC, PMEPA1, MBTD1, CENPF, MCM6, GLT1D1, CKMT2, ADORA1, GALNT14, ARPP21, ITGB1BP2, CA10, VAV3, KIF26B, CENPL, CEP78, PLEKHH1, SCGN, ADGRG6, DCLK3, EPHB3, PLB1, MYH15, GNAO1, TENT5B, GATA3, GCH1, WSB1, TMEM117, LIPA, CFAP97D1, ELF3, TM4SF1, BCL2L15, SYT1, RIBC2, KCNF1, SLC52A3, GNB5, IL17D, BCHE, AMDHD1, ABHD6, MAGI2, MMRN1, FZD9, TAF4B, RAB11FIP4, GPC3, NRXN1, NRBF2, NAPRT, LPAR5, PTGS2, DNAH1, ADK, SLC25A4, ARID5B, H2AZ1, STX11, SH3YL1, FADS6, FGFRL1, IGF1, TNS1, ECE1, SLC35F2, GLDN, CNKSR1, HBA2, DGAT2, FOS, FA2H, CYTH3, TNNT3, HS3ST6, KNOP1, NOG, MSRA, IRX1, PLEKHH2, DIAPH3, PI15, PRNP, LPAR6, CACNA1S, FHAD1, SMC4, SLC22A5, FKBP1B, HTRA1, MSL1, DLG2, KLHDC8A, AMZ1, ASB2, EMILIN3, RUNX3, SRCIN1, PKIG, DNAJC6, SPIRE2, CDCP1, CDC45, LMX1A, VEGFA, SLC22A3, ARFGEF3, BCL11A, OSBPL3, FAM184B, PROM1, ABCA4, TMEM51, ARHGEF4, CDH1, NOX1, CLCN4, ABHD2, CD48, SLC25A47, TNFRSF11B, CDCA7L, HCK, CGN, RAB39A, KCNMB2, C10orf71, MGAT5B, CENPE, AUTS2, HTATIP2, TPM3, CPTP, DNAI1, TNFSF10, TOP2A, DYNC1I1, NPY4R, MACC1, EFNA5, SERPINB10, TECRL, CYP4V2, IYD, UVRAG, CHRNA1, DNMBP, KCTD1, BEST3, CRACR2B, BMP2, SYNDIG1, QPCT, SOD3, LRRN1, TXLNB, FZD10, CAVIN4, ITGB8, HOMER1, DHRS7C, ARHGEF37, MND1, TMEM229B, SMPX, EXPH5, C1QTNF4, SKA1, THBS4, ARHGEF39, C1QTNF1, SAPCD2, DLX5, ASPM, DDR2, SPAM1, VEPH1, MFSD2A, P2RX1, CCND1, LAMA1, GPR75, IGDCC4, PNLIPRP3, CYP51A1, CAP2, G0S2, CHGB, SRMS, TMEM171, NLGN3, IL20RB, PADI2, RASGEF1A, RPS6KA6, CXCR5, RAPSN, SCNN1G, FANCA, GDF11, MREG, DOC2B, TNFRSF19, GRHL2, SYNC, CCN4, HOXC8, LTBP2, SYDE2, POLQ, COL14A1, GDPD4, TFAP2B, ASTN1, NECAB2, LATS2, SDK2, PTPN5, KIF21B, HAPLN3, KIF15, CWH43, E2F7, CA12, GATM, NAALAD2, LGR5, PKIA, ENTREP2, EPB41L1, NCAPG, ENO4, SERPINF1, FSTL4, FAM135B, ATP8B1, LYVE1, TINAG, SLC16A14, HSD17B2, TFCP2L1, PGM5, KCNMB1, LSMEM1, MSH2, SLC25A43, CDT1, ALB, MAP2K6, KCNH1, LDB1, NRG2, C18orf54, ECT2, GCAT, SLC34A2, GPX7, VWF, CHST3, SFRP1, DLK1, CHAC1, SEMA6D, EEF1A2, B4GALNT3, MRPL42, NXN, NEXMIF, SCEL, KCNG1, PHLDA3, DCST1, TIPIN, HYLS1, ADA2, TXNRD1, NUDT1, CLDN8, DNER, MUTYH, KLHL40, MAP1LC3A, STC2, CREBL2, ANLN, MID1IP1, WEE1, CAMKMT, SACK1A, RBP3, CCDC14, CPNE7, PRIM2, FERMT1, YEATS4, SIMC1, LAPTM5, TIAM1, TNXB, SPC25, AR, GPR174, SSBP2, NT5C1A, JAG2, LSS, MYLK4, CLU, DUSP3, EPGN, MYO5B, LRRC8B, PTPN3, LMNB1, MYO1H, CEP126, NAPEPLD, MYLK, SYT12, NXNL2, SORCS1, DRC10, SLITRK3, CTXN1, RGS4, NUF2, LMNB2, EPS8L2, DENND2D, ADGRG4, RASSF7, RAD54L, NKPD1, FMO4, PDE7B, THBS2, TMOD4, CEP135, SSUH2, LDLRAD3, FAM110C, ACTA2, NDC80, SEPHS2, AGRN, H1-0, HECW1, TSC22D3, PSPC1, TMEM63B, LHFPL3, LRRTM4, C5orf34, S100A16, DPP6, SLC41A1, PID1, MAD2L1BP, LRP4, KIF22, ST8SIA5, MTFR2, TRPM2, LRRC19, FRRS1, HACL1, LYPD6, SEMA4B, VSIG8, UNC5D, TUBB1, C8orf48, TGM2, NFASC, PHYHIPL, SEMA4G, INSIG1, TMED5, TUBB, ARMH1, CCN1, COLQ, PRDM16, POPDC2, TRIM29, PACSIN1, PAK1, RABGAP1, TMTC4, MRPL50, HEPHL1, EIF2B1, CIAO3, BMP7, CCDC170, PODXL2, CYP46A1, PFKFB3, ELOVL7, CELSR1, MCM10, NFE2L1, PTCH2, OTOP2, DHCR24, P4HA3, HINT3, USP12, ANO8, TEX9, MCF2L, PTCHD1, WNT16, GFRA2, NR5A1, YIPF7, RAB38, PACS2, DLEC1, RASSF9, ADAMTS18, EGF, FIRRM, GAS2L3, SORCS2, PLCXD2, SCNN1A, SLC20A2, ANKRD1, PTGER2, PROSER2, NCAPD2, RASSF6, RFX4, PDCD4, TCIM, MX1, C1D, PRR11, GAN, SCNN1B, ZNF106, GCNT7, GDPD5, ZC3H4, SBSPON, SEC61G, NRCAM, IL17REL, PLA2G6, GINS1, DEGS2, ROPN1L, ATP6V1C2, CDR2L, POP5, MYLK3, FBP1, STIL, DPYSL2, ARHGAP27, GCGR, PTX3, TEX2, ZNF185, SGO1, SCG3, CUEDC2, EZH1, A4GNT, TGIF1, ITGB2, EPHA3, CACNA1I, CENPU, PAPPA2, STAR, CDC25A, GLYCTK, MOCS1, LRATD1, KNTC1, MMP16, PLA2G4F, COBL, CP, APOO, PPARGC1B, EPAS1, DYSF, PLEK2, C1QTNF12, ACTN2, TRPM5, MSANTD4, CEP43, FAM167B, GDF10, NEK10, SOX5, JAKMIP3, PTPRZ1, HMGA2, MLXIP, CFAP45, B4GALNT4, POSTN, CTNND2, ABCA1, TMPRSS11D, ALS2CL, PLEKHA6, TBC1D7, SOX6, NUP210L, ETNPPL, RNF144A, TMEM125, NRG1, MASP2, RCAN2, XIRP2, RHPN2, PRRG4, RAN, KERA, USP13, JAML, SLC35G1, MSH6, ANKDD1A, MSANTD3, SETD7, FEZ1, PYROXD2, MRPL58, MYL12B, RAP1GAP2, MB, MTHFR, PARM1, ACVR1C, FABP7, NMNAT2, MYO1C, LGR4, STRIP2, ARHGAP39, RAD51, CAPRIN2, TRPS1, SHANK2, EGR1, FAR2, KCNB1, C15orf62, SRPK3, MGMT, ADGRG3, LMOD3, CLIC5, ISM1, RBBP8NL, KY, FBLN7, CYP2U1, ADAMTS9, DZIP1L, RSPO3, SCIN, GREM1, LIMK2, CACNB2, DYRK2, MAML2, OTOGL, LEF1, LMX1B, TMEM79, MTA3, KCNK2, NDNF, CXADR, COL17A1, SLC4A7, PLEKHF1, ATP13A5, RFC2, FSD2, HERC4, NCAPD3, PCDH10, MGME1, TNIP3, IGF2R, MYL10, LRRC75B, GEN1, WNT3A, GPT2, ADRA1A, KCNC4, FAM184A, RCN1, PXDN, FBXO5, SNTB1, KLHL31, LHX8, DCBLD1, EPB42, CEP85, HOXB3, SRM, HAUS1, DKK2, DUSP29, ITGA11, TMEM150C, PTPRF, KIF25, SLC25A48, DIO2, SLC7A3, CFAP251, DHRS7, CBFA2T2, GAS2, CNTN4, MOGAT1, SLC25A17, SOX4, ENTPD3, SYNPO2, TSPAN1, RANBP3L, FABP3, PAG1, DDX24, PRG4, POU3F1, PTHLH, IL7R, ITGB3BP, SLC8B1, CTIF, ANGPTL7, PPDPF, PTCH1, CENPN, SOAT1, PRDM1, OMD, ADAMTS17, SLC4A10, REPS2, SMAD9, MEST, SFXN5, MYF5, ACP2, CKB, DOK4, MYO7A, PIF1, SLC35G2, MTUS2, DCTD, GPR87, GSN, DYNLT1, TRIM24, MRPL2, RTN1, APCDD1, RIMBP2, CLSTN2, KIT, GRIK4, PLK1, TMEM26, FOXN1, CRISPLD1, UBXN2A, BID, SERINC5, MYCN, EBF3, NOL10, ELOVL4, CLDN4, KCNMB4, SLC26A8, ZNF367, MRPS18C, ACOX1, CDH6, POPDC1, RAB19, BBOX1, NUDT4, WNK2, PTP4A1, B3GAT1, SSTR5, CPE, PRSS12, ATP12A, PARD6A, PTTG1IP, ESPL1, RNF208, ADRA1D, THRB, CMIP, ZNF536, ZBTB25, GLI1, ETFBKMT, C6orf89, SDC3, PNPLA2, C9, KIFBP, AIFM3, MAT1A, PANX2, OTUD3, PDLIM3, PROM2, WWC1, TRIT1, UCP3, MAPK4, TMEFF2, CFAP69, VWC2, MYOZ2, CD9, ITPR3, NCAPG2, RNF43, TIMD4, BAG4, HPGDS, NDRG1, NR1H3, PLK4, COL4A4, MYO16, BTBD6, RAPGEF1, STXBP5L, SLC23A2, KAZALD1, RND2, SCUBE3, GOLM1, PPP1R3C, SPOCK1, CCNA2, SLC18A2, DLK2, PLXNB1, FAM107B, NARF, PAWR, TMEM154, RHAG, ENGASE, INSR, PASK, DPYSL4, AHNAK2, CRYAB, SOX13, MBOAT2, SIM1, ARMC3, SLC43A2, HPCAL4, MLLT6, DBX1, ARMH4, PDK4, COL19A1, BPGM, RALGPS2, MYOM1, DLG5, GADD45B, MYH13, PGM2L1, ADAMTS14, RASD2, HSD17B7, DNAH17, CCKBR, FGFBP1, ZBTB16, PDGFC, RAB27B, TTK, ANKRD9, GTSE1, SPART, DLL1, FOXI2, RAD18, SCN2B, LURAP1L, SH2B2, LIPE, TSPAN18, STAMBPL1, OVOL2, PPP2R3B, RPP40, MYBPC3, RCBTB1, SLC7A1, MOXD1, NACC2, GRIA3, STOX1, RNF157, AURKA, PLCXD1, RAB25, SLC7A14, RAB32, ADAMTS10, NEGR1, MYB, PLPP3, MTMR1, LGALS1, PRUNE2, BCAS1, GDAP1L1, KHDRBS1, KNSTRN, GRTP1, RAD1, ATP13A4, ELAPOR2, FREM2, LINGO3, UNC45B, AKAP6, MET, PPP1R14C, ANO6, RAPGEF4, SKA3, TMOD1, PECR, PKD2L1, ORMDL3, DGKG, LPAR2, ALK, KCNA5, PROX1, NAV2, SPIRE1, DHRS12, HELLS, NACAD, JPH1, MFAP3L, PLXDC2, CENPK, NTRK2, LDB3, IQSEC3, SLC49A3, NECTIN1, B3GNT9, PHLDB3, GRAP2, CTPS1, MELK, SACK1C, PALB2, CEBPB, LNX1, TENT5A, ZYX, GNMT, CCDC102B, SCN2A, ST8SIA4, ARHGEF11, EEF1AKMT1, SLC16A5, SORBS2, BRCA1, SYPL1, ENY2, ROGDI, SCRG1, ISL1, CAV3, ATP7B, MAPT, PPAT, EYA1, PSAT1, APOBEC2, DNAJB9, IRF4, RFLNA, FAT2, DRAM2, MCM4, EZH2, CCNB3, RAB42, TERF1, CSMD2, MGLL, CPA1, TM4SF19, CIT, SBK2, TSNARE1, SLC27A6, TRDN, SLITRK6, GLTP, DPH3, EEPD1, CNTN1, PRKAA2, MAP7, PPP2R2C, CTH, CAST, FN3K, EN1, PHEX, PCDH18, DPY30, MIS18BP1, NCAM1, SACS, PALMD, CUX2, MYL3, WNT7B, MYOG, ADCY2, FSD1L, C7, BAMBI, MYPN, FNIP1, C5orf63, BAG2, CEP55, FAM135A, SLC1A6, SFN, RCL1, ERICH3, EIF4E3, FZD6, BBS9, SACK1B, SERPINB5, WWOX, FLVCR1, HOXB9, SPARCL1, ZNF385B, GPR18, DSG2, WIF1, IQGAP2, DEPDC7, DDHD2, NRGN, SLC1A3, MMP7, HPX, STXBP6, STAT3, DDAH1, RD3, PKP1, HKDC1, CTNNB1, SPATA13, FBXL22, RSPO1, COL4A6, FNDC1, GPR143, SLC22A4, SLC38A1, COMMD7, FAS, COL23A1, UNC5C, EHF, PARPBP, CELSR2, FAIM2, RIPK4, TNS4, KHDRBS3, CASZ1, CYSTM1, FHDC1, MGAT4C, SMOC1, EAF2, TGM6, TRAF1, LRRC73, OBSCN, SIK1, MSANTD1, MMP17, CCDC85A, BEND6, ST3GAL1, ERCC6L, COL3A1, SAMD11, TOM1L1, BPNT2, PIBF1, POLA1, ZNF827, ADAMTS19, ESRP1, MYOZ1, RHPN1, GJA5, RASL11B, KLHL4, MLIP, NRAP, CPA6, UBTD1, SH3GLB2, KCNT1, FBN2, SRGAP3, PCDH7, GJA1, LAMA5, SCG5, HJV, MAOA, CHRD, F2RL1, SFRP2, ZDHHC21, PTPN13, ZC3H12C, CSRP3, DSP, SPAG1, PTCHD3, NOTUM, ALDH1L2, TRIM55, MKX, PAH, CRYBG2, MIS12, RIMS2, CDCA7, RBBP8, BCL11B, OLFML2A, GRK4, ELOVL6, DCK, NALCN, CCDC63, COL4A3, MCM2, TRIM2, EGFLAM, SSH2, NHSL1, FREM1, PTGDS, SEMA4D, CNTNAP5, TMPRSS13, NTM, KRT78, CCDC148, FNBP1, ELN, GNG4, MFAP2, HSF2BP, RPRML, MKNK1, SQSTM1, BCL6, NT5DC3, VRK1, UBE2QL1, PAQR5, INPP5D, FAAP100, GAMT, FRAS1, EPB41L4B, CRIM1, CLMN, GRHL1, CSRP2, SPIDR, EXO1, MCM5, MMP23B, RGS11, THBS1, MIX23, ACER1, RHOC, PAK6, SCG2, NCAM2, KRT84, BMERB1, SLURP1, CHAC2, RASGRF1, TPX2, KCNN3, PIMREG, FMOD, FRY, PCBD1, APOH, AGBL1, FAM167A, GNAT3, ETV4, TGM1, FGL2, BUB1B, PITX2, WFIKKN2, CHCHD7, PCNX2, TSHZ2, ZPLD1, IGSF10, ZFHX3, COL1A2, SLC11A1, IDNK, TFAP2C, MRPL20, MYOZ3, PLEKHD1, VSNL1, STK32A, MECOM, LMOD2, TRIM66, HMMR, MPPED1, FAM169A, EDA2R, TFAP2E, KDF1, CPT1A, TRIM35, PHLDB1, PARD3B, PIK3C2G, PNPLA6, CHRNG, DUSP19, NGEF, FRMD1, GLI3, CYYR1, SH3GL2, SMTNL2, SSTR2, WDR62, RBPMS, NDUFA5, HSPB3, TMEM255B, DUSP10, PSCA, ACOT12, SGIP1, NUAK2, PRKG1, CDR2, DONSON, HEPACAM, PRR5, E2F1, NEDD9, IFNLR1, TSPEAR, CTBP2, RAMP3, GRAMD1C, IL4I1, C6orf132, THPO, ASPN, GLUL, RRM2, POP1, SQLE, ERI2, EGFL6, KCNK1, RASEF, SARDH, NDST3, AP1S3, HK2, SELE, GLI2, CORIN, SPTLC3, H2AZ2, PRELID3B, BACH2, NTNG1, ITGBL1, ELF5, ROBO4, PLCH2, ANKS4B, PIK3IP1, DUSP1, ABCG1, CCNF, SACK1H, HOXD4, ALYREF, MBOAT1, ST8SIA2, PACSIN3, MYL1, SMARCC1, TMEM254, C1orf74, LTBP1, CDH22, SLC25A42, CACNA1B, TDG, PPFIA2, KIF18B, SRGAP1, ACAN, PDLIM2, GPNMB, SAMD13, CYP2D6, GRB7, MSX2, EFNB1, UBE2T, EDAR, MCM3, FHOD3, BUB1, CFAP184, FGFR1, ITGA8, CA2, RCC1, KLHL29, KCNH7, MOGAT2, NECAB1, WNK4, ADSS1, INHBA, SHCBP1, KCNS3, PCDH17, PBK, AAAS, SLC6A15, SH3RF2, DUSP14, REEP6, ESYT3, TRPC7, NASP, KATNA1, CAT, ATL1, STARD13, TAGLN3, MMEL1, CHST1, LRRC17, GAL3ST1, EFNA1, STEAP2, ECRG4, ATP11A, HHATL, RAB27A, C1QTNF3, TRIB1
